Paper: PMC11889976
Source: Rummagene, which extracts columns of genes from supplementary tables. Genes are given as human symbols even where the study used another organism, and not in the table's order.

Column: mmc4.xlsx-Overlapping_genes_45-geneSymbol
Genes (770): DGKZ, TNFRSF1A, PML, RRP1B, EXPH5, SLC25A17, CD5, LY86, TENT4A, GMPR, EPS15, RAD54B, RBL1, MMP17, RACGAP1, CYTH3, ADCK2, NRBP1, IMMT, RFX5, ITGA5, TATDN2, GLB1L2, MYH9, ENO2, VAT1, NDC80, NDRG1, POLR2K, KLHDC4, FBXL12, FYN, HPGDS, COPZ1, GFI1B, GMNN, LY6E, SALL2, JADE1, RASSF2, RUFY3, RAB38, BAHD1, TNFAIP3, TXN2, CD2AP, SLC43A1, ARHGEF12, EGFL7, PDZD8, EPHB6, IFNGR2, RASGRP1, USP12, ECHDC1, SLC4A8, RND3, PAWR, ANPEP, SH3BP4, RXRB, KIF15, PISD, CNNM3, POLM, MN1, MTDH, EFHC2, PAXIP1, POLL, DENND5A, LAT2, B4GALT3, TXNIP, FLAD1, ERBIN, IL33R, AKAP13, LMO4, SESN1, FBXO34, ANKRD46, NEK2, ZFHX3, PHGDH, NCSTN, MYH10, KLHDC3, GAA, SUPT20H, NAXD, NUP50, IFT20, PAFAH1B2, LRRC49, ABI2, MTUS1, AGA, ASF1B, FKTN, NUP205, MRPL11, CD2, CD44, PLXNA1, ESPL1, DUT, SH2D2A, ZYX, NUP160, MINDY1, CHFR, ASAP2, MYCN, BCL11B, GSTK1, DPYSL2, PCNX2, DLC1, GTPBP8, CAPN3, VPS45, TMC6, PTGS1, NCAPD3, SLC26A6, RAD23A, GALNT6, PTGER2, PROS1, AQP3, CREG1, PITPNC1, CDC45, PRF1, FZD3, TMPRSS3, CHST11, EPHA3, TUT4, TOR1B, CTBP2, GNG4, MAP2K6, TMEM9B, BUB1B, FZD6, MSRA, DEPTOR, ITK, RAG2, RIPOR1, ATXN3, CCDC93, WIPI1, MDFIC, ABCD4, WDR41, PLEKHA5, ANAPC5, GFPT1, GPSM2, BBC3, RSAD2, MKI67, PON1, LAPTM4A, RAC2, FUBP1, TMEM135, LUC7L2, R3HDM1, TBX21, DENND3, UBR5, JCHAIN, ADAMTS3, S1PR4, USP25, DEK, CDK9, PCSK5, SFI1, ADARB1, NSMCE4A, SQLE, PINK1, FPGS, PAN2, ABCA2, ZMIZ1, PHF20L1, RNF19A, STOM, PDS5B, GGA3, PHKA2, STAT1, CHEK1, KIT, COMT, ASL, ZBTB14, AQR, CHD3, CCND3, IL3RA, PDLIM7, RAD51AP1, ERLIN1, AJAP1, TAF2, RIMS3, MCOLN1, S100A4, SLC48A1, RAD54L, TMBIM6, SLC1A5, SBNO2, SLC17A9, PANX1, TMEM70, DUSP3, RBM19, PFKM, DGKG, RAE1, MCUB, STX7, NOTCH3, ITPR3, GET1, NAA16, H2AZ2, ECT2, ARHGEF2, PCNA, TYROBP, CD27, HADHA, RABGAP1L, SUV39H1, HDAC4, ICE2, GRK5, RFK, KDM5B, AEBP1, TENT5A, TPK1, ETS2, PDGFRB, TROAP, SIT1, ARHGAP19, PLS1, CSF3R, STAP1, CDC25B, PFKFB2, TMEM8B, MPDU1, SORBS1, TYMS, ANKRD6, KIF11, GSPT2, TMED5, ERMP1, PTCH1, MPG, RPA1, ALDOC, MERTK, RAG1, GZMA, MAP3K12, RALGPS1, CDK5RAP3, NFE2, FOXM1, SUN2, CHST2, PITRM1, ARHGAP12, LRP4, UBASH3A, ARHGAP26, ARHGAP29, GPC3, CXCR4, CIB1, RECQL4, SAMSN1, PARD3, HKDC1, DNAJC9, TMEM115, SLAMF1, BOLA1, CENPN, PLAC8, ZAP70, GRAP2, DDIT4, MBOAT7, TBCE, COLQ, CTSS, TUBGCP5, JUP, ARL3, SATB1, RRM2, ALDH4A1, E2F8, UBA7, SOD2, DSTN, JAK3, CEBPA, PIM1, RHOG, LANCL1, BCL7A, GATA2, ACO1, CDC6, FLT3, SCARB2, NT5E, MEF2C, EED, CSNK2B, RFC5, FXYD5, TULP3, SLC61A1, XPNPEP2, JAM2, LITAF, TRAPPC8, IFITM3, PGRMC1, H2AX, GPR137, VWF, CSTB, GTF2F1, HIRA, NKRF, AKAP8L, RRM1, SNX5, SLC24A3, CFLAR, STK10, EVPL, IGF2R, EMID1, NFKB1, PLEK, PTPRD, CAVIN2, LIMS1, PLIN2, MEGF6, TNK2, BEX3, NPDC1, LIMA1, TM9SF1, CR2, NBEA, MVB12B, UNC119B, STAU2, MADD, BST2, KBTBD11, CBX5, KIF18B, MREG, IKZF1, CIT, ADCY3, PLD1, MAN2A1, ARRB1, ACAT1, NDFIP1, TMED9, CDC25A, FUT4, CD244, UAP1, IRF7, CD38, TST, AMPD3, TKTL1, CDK1, CYTH4, HSPA14, NBEAL2, CKS1B, VOPP1, NECTIN2, RIPK2, TNS3, PLCG1, ATP6V0D1, FBN1, TBC1D4, TMPO, PPP2R5C, DOK3, SH3BP1, FNDC3B, DNMT3B, ANGPT1, HDAC5, EVI2A, PTPN2, ATP8B4, CYBA, STMN1, TLR1, SIDT1, HDGFL3, MDK, PCNT, ILF2, LBR, OXCT1, RAD21, TRAT1, FBXO7, NTAQ1, ARL6IP5, RFWD3, AACS, GALNT12, NDUFA6, ENTPD6, TALDO1, GCH1, ETV6, DSG2, ZDHHC14, GGA1, TPX2, DECR1, UBAP2L, TCF7, SLC25A32, WWP1, ZSCAN12, FLOT1, ARFGAP3, CROCC, KLHL11, ARHGEF10, SQSTM1, EVL, MYL6B, SYNM, NOVA1, TOR3A, XYLT1, IRF5, SORT1, BCL2L1, ELN, NFATC2IP, SERPINH1, ATP5MC3, TRABD, HHEX, ANTXR1, SCRIB, CD93, CNTLN, FES, GGA2, CFD, UNC13B, STEAP4, XPO6, TMEM14A, DHFR, ROGDI, ARRB2, PTPN6, WASF2, ME2, SYNGR2, BAX, BARD1, PDZD2, CACNB3, YEATS2, NPRL3, ECD, AKTIP, CISH, IDH1, TAGLN2, CD8A, AZIN1, TCTN3, SERPING1, RPAP3, FTSJ1, NUP155, KYNU, GNPDA1, SEC61A2, TPBG, TOLLIP, CYB561, ARHGAP10, MICAL1, VRK2, TSGA10, QSOX1, RMDN1, PRKRA, PAM, SUSD4, PNMA2, DOK1, CD74, LGALS9, AGFG1, RCC1, UBE2C, HK1, CENPM, PHTF1, FKBP4, SIVA1, ATP8A2, ERG, TCF12, FXYD2, RIC8B, LPXN, ZER1, UBE2V2, SH2D1A, VIPR2, FZR1, TFPI, UQCC1, BCR, RANBP3, NYNRIN, GYPC, HEXA, MCUR1, NF1, KCNN4, UFSP2, RUNX3, PBK, TAB2, KLHL3, AHR, FLOT2, MGAT4B, MCM10, CSF2RB, SLC33A1, MACROH2A2, PHYH, SGCB, AGL, RAB32, ITGA4, ARAP3, PTBP1, POMT1, PAX9, LSP1, PDCD4, ABCD3, ACSL3, VAPB, SPAG1, ACAD8, FAM120C, IGF2BP2, RPS6KA5, COX6C, NPC2, RPS6KA4, ENO1, CASP3, ATP13A2, RAPGEF3, CD3G, CD247, ABHD4, LYL1, CD34, IL15RA, FGFR1, NCKAP1L, ZMYND8, SLIT1, MAFG, EPHX2, AURKB, SUN1, APTX, CPNE3, PIK3CG, HPCAL1, KLC2, YTHDC2, BIRC7, RANGAP1, MBD2, TGFB1, IFT88, DLG1, FYB1, TRDMT1, CD3D, MORC4, ALDH1A2, CACNG4, LAPTM4B, MAP3K1, HMGA1, S100A10, UBP1, ATIC, GRK2, SPAG5, HSDL2, CHMP2B, TRIM37, INPP4A, KRT7, TPP1, NUMA1, ARMCX1, HOPX, CCND1, PPAT, LCK, DPEP2, FOXO3, IGFBP2, TLE4, LPCAT3, STAG3, LETMD1, PLCB1, KRT18, RDX, GALC, AMIGO2, VPS37B, DRAM1, NCF4, LGALS1, PALLD, ATP6V0A1, YWHAB, RAPGEF2, PRR5L, RALGDS, DUSP10, PIGC, RRP12, OBSL1, SLC16A1, EXO1, NDST1, HIC2, ID2, NINL, GCNT1, ARL2BP, CHN2, TRAPPC9, TMCC2, ATP1B3, DSCC1, ATP10A, PRDX1, MCM6, TES, PMM1, UNKL, PNPLA6, TAP2, IQGAP2, NUCB1, TIMELESS, BTD, TMEM184B, F2R, MAP3K9, AHI1, MFNG, RERE, MACROH2A1, SV2B, EIF5A, TGIF1, ENY2, PPIF, TCF3, NCOR2, GATAD1, STAT2, YWHAQ, CD53, SLC35C1, CCNE2, PIK3R3, CREBZF, ATF6, ITGAE, GALNT1, MRTFA, ELMO1, TRAF3IP3, AMD1, IFITM1, IGFBP7, ANKRD27, GSN, LRP12, PATZ1, TMX4, GBP2, RCN1, HS6ST1, RPS6KC1, KLF3, XBP1, TSPAN32, GHITM, CTSB, MAST2, LPAR2, CPA3, LBH, INPPL1, SYNE2, TIE1, POLDIP3, ZFP36L2, MEF2A, CSNK1G3, GTSE1, KLHL22, ENDOG, MGST2, VIM, PRELID3B, PHLPP1, AOAH, CORO2A
